Source: Rummagene, which extracts columns of genes from supplementary tables. Genes are given as human symbols even where the study used another organism, and not in the table's order.

Genes (200): ABCC11, ABCC4, ACOT8, ADAM28, ADAMTS9, ADGRG6, ADH6, AIPL1, AKAP12, ALOX15B, ANK3, ARHGEF18, ASPN, ATP11A, BCOR, BEND2, BLTP2, BOD1, BPTF, BRCA2, BRMS1, BTLA, BUB1B, C2orf81, CAPN5, CDC42BPA, CDH8, CDK10, CDYL2, CEBPZ, CELF3, CEP164, CFAP263, CHD1, CHD6, CISH, CLEC7A, CLIP2, CNGB1, CNOT1, CNOT2, COA7, COL4A3, COL4A5, CPZ, CREBBP, CRYBG3, DDB1, DERL3, DHX34, DOCK8, DYNC1LI1, EHMT1, EIF3E, EML5, EXO5, EXTL1, EYA1, FADS1, FAM120B, FAM228A, FARP1, FBXO30, FCF1, GABRG2, GFOD2, GIMAP6, GPR108, GPR142, GRID2, GRN, GTF2F2, H1-4, HAS1, HIRA, HNRNPK, HOXA7, HRG, HSPH1, IDH1, IGSF8, INCENP, INTU, IPO7, ITGB4, ITGBL1, IVL, JPH3, KAT6A, KDM8, KHDRBS1, KLHL17, KRTAP1-3, KRTAP2-4, KRTAP4-3, LCP1, LIAT1, LMO7, LRGUK, LRRTM2, LTN1, MADD, MCOLN2, MCRIP2, MED24, MFGE8, MFHAS1, MICU2, MIEF1, MLC1, MOSMO, MST1R, MYMK, MYO9B, NAA16, NAF1, NAPRT, NCOR2, NDFIP2, NEK5, NKX2-4, NNT, NOB1, NPEPPS, NRAP, NSD1, NUAK1, NUP153, NUP62, OIT3, OR8B12, P4HTM, PADI4, PAN2, PCED1A, PCNT, PGF, PIBF1, PITPNM2, POGLUT2, PPIL1, PPM1E, PPP4R4, PRB3, PRDM10, PRKCA, PRSS8, PTPN14, RB1, RBM47, REG3A, REV1, RIPK2, RNF20, RNH1, RNPC3, RPF2, SARAF, SBF2, SECISBP2, SH3BP5, SHMT1, SIRAL2, SLC33A2, SLC34A1, SPATC1, SPTBN1, SPTBN4, STAMBP, STK17A, SYNPO, TAB1, TACC1, TBP, TCERG1, TCFL5, TMC1, TMEM74, TOR1AIP1, TRHDE, TRIM67, TRIM71, TSHZ1, TTBK1, TUSC3, UCHL3, UNC45A, UQCRC1, USH2A, USP26, USP38, USP4, VPS13C, VPS53, YBEY, ZC3H18, ZC3H3, ZNF418, ZNF503, ZNF772
Column: srep25264-s3.xls-somaticVariants-Type_of_variant_as_defined_by_variant_annotation_program_Annovar
Caption: Supplementary Dataset 2

Paper: PMC4850475
